Paper: PMC11730696
Gene lists read by software from the paper's tables and supplementary files (Rummagene). Names were converted to human gene symbols, whatever the organism studied; row order is not kept.

Column: tcr-13-12-6721.nxml-Table_2-Gene
Genes (6): ELP1, PTCH2, BRCA2, SUFU, APC, PTCH1
